Gene lists read by software from the paper's tables and supplementary files (Rummagene). Names were converted to human gene symbols, whatever the organism studied; row order is not kept.

Genes (5): KLRB1, RPS29, GNLY, CCL5, RPL12
Column: 41514_2024_185_MOESM10_ESM.xlsx-CD4_CTL-name

Genes (52): S100A4, CD74, CTSA, ACTN1, NENF, IPCEF1, MAP4K1, SH3BGRL3, INPP4B, CXCR3, KLRB1, CITED2, STAT4, PLP2, TPI1, ITGA4, NPDC1, CST7, IFITM2, HLA-DRB1, KLF3, TXK, MT1X, A1BG, TMEM204, PASK, ALOX5AP, ZYX, CCDC167, GBP5, C16orf54, AHNAK, SESN1, CD247, SH2D2A, CASP1, S100A6, BTN3A2, CD82, IL32, CARD16, MGST3, PLAC8, EMB, HLA-DPB1, SERTAD1, HLA-DQB1, LGALS1, GOLGA8B, VAMP5, XBP1, CDKN2D
Column: 41514_2024_185_MOESM10_ESM.xlsx-CD4_Tcm-name

Genes (70): KRT1, SIK3, KLRB1, FOSB, RRP7A, CBLL1, NFKBIZ, MT-CO3, RIC3, GCC2, LYAR, NELL2, IER5, ESYT2, TUBB4B, LMNA, L3MBTL3, NSG1, TRIM28, SERTAD1, CASP1, VAMP5, TNFAIP3, IER2, OXLD1, CCR6, GADD45B, FBLN5, EMB, STAT3, CTSW, GOLGA8B, S100A9, ITM2A, HLA-DRB1, CITED2, RBM38, PI16, H2AX, ERAP2, FHIT, A1BG, HAGH, ALKBH7, SESN3, HLA-DPB1, HLA-DPA1, HOPX, ISG15, TIMP1, FOS, BRD2, EDA, CEACAM21, CARHSP1, NBPF15, TSHZ2, BTN3A2, NEFL, XAF1, CST7, C1orf162, ZFP36, ERN1, SLC40A1, DNAJA1, PRDX6, ITGA4, PLAC8, HLA-DQB1
Column: 41514_2024_185_MOESM10_ESM.xlsx-CD4_Tem-name

Genes (173): DOK2, PCGF5, BCL2A1, S100A8, ANK2, MDFIC, LDHA, ITGAE, NENF, ACTN1, REEP5, S100A9, GSTK1, ENO1, MT-ND1, SYTL3, NBPF15, ITPRIP, EMB, ENO2, IL7R, IL32, ARRDC2, PECAM1, STMN1, STK17A, HLA-C, HAGH, LEF1, CYBA, SESN3, USP10, CENPK, PLP2, IFITM3, NR3C2, ITGB1, IFITM2, MT1F, NAA16, TNFSF12, TSPO, SERPINB6, GPR183, FLNA, L3MBTL3, ANKRD36, H1-2, S100A4, IRF3, ANK3, FCMR, BIRC3, MAPRE2, CEACAM21, SOCS3, INPP4B, SESN1, DPP4, SYNGR2, EIF5A, STAT3, BBC3, CARD16, CISH, SH2D1A, UGP2, FCGRT, ZNF101, CITED2, FAAH2, EDA, NOG, CHMP7, CASP1, TRAF1, JAML, GOLGA8B, DHRS7, NT5C3B, ATXN1, GBP5, IFI27L2, PRDX6, AP3M2, GCC2, KLF6, FBLN5, MTA1, GPRIN3, ABHD14A, NFKB2, CPQ, STEAP1B, STK26, NFKBIZ, CLIC1, LRRN3, ITM2A, LBH, SATB1, MPRIP, LSR, SH3BP5, RELB, CD63, MAPKAPK3, PLIN2, C16orf54, SERPINB9, SELL, LPAR6, TOB1, SFMBT1, RNF125, TCEA3, PDE7A, WWP1, CAPN2, SLC40A1, ID2, PIK3R1, MARCKSL1, ZNF22, CORO7, CRIP1, RIC3, AHNAK, ADGRE5, PYHIN1, CSGALNACT1, STAT4, AIF1, ANKRD12, XBP1, CAST, BTG2, TRAK2, ATF7IP2, IPCEF1, CD40LG, ANXA1, SORBS3, SUPT3H, SP140, AK5, FAM117B, TNFRSF1B, PTGER2, GLIPR2, MACF1, H1-4, ARID5B, RRP7A, DNAJC1, MGST3, TPI1, CMTM8, TSHZ2, CRTAP, TAB2, SYNE2, PIM1, S100A11, GZMM, CTSA, TMEM263, H1-3, AREG, CTSW, CAPN1, DYNLL2, BCL2
Column: 41514_2024_185_MOESM10_ESM.xlsx-CD4_Tn-name

Genes (64): DCXR, SERINC5, GZMA, PASK, AIF1, HLA-DPA1, SRGN, NKG7, GZMK, ANXA1, CMC1, PLAC8, HCST, TCF7, AOAH, AHNAK, S100A10, SH3BGRL3, CD74, NINJ1, CD2, DDT, EMB, FLNA, TLN1, LGALS1, S100A6, HLA-DQB1, ITGB2, MT-CO3, S100A11, EIF3E, HLA-DRB1, CCL5, ITGB1, GAPDH, CCR7, CD8B, SELL, C16orf54, CST7, ARPC5L, LEF1, LDLRAP1, IL32, ANK3, CD8A, CLIC1, FCMR, NOSIP, ARPC5, HLA-DPB1, DUSP2, CTSW, IFITM2, TMEM123, APOBEC3G, EOMES, NSG1, STAT4, ADD3, ALOX5AP, S100A4, INPP4B
Column: 41514_2024_185_MOESM10_ESM.xlsx-CD8_Tcm-name

Genes (146): CD82, ELF1, RHOB, TNFRSF1B, MT2A, CALR, SH3KBP1, HLA-G, HLA-DRB1, BANF1, WDR1, LILRB1, PIM1, CD8A, SLAMF6, CD4, FCRL6, LTB, PLEK, ASCL2, PROK2, LYST, TBC1D10C, VPS28, RAD21, CD69, PRR5, LITAF, TECR, CST7, ANK3, TSC22D3, G6PD, SPON2, EML4, FCRL3, HLA-DQA1, FGR, CD3D, MRPS6, PLP2, SLA2, TUBA1B, PYHIN1, EZR, NSG1, TCF25, KIR3DL1, PBXIP1, CAMK4, LAG3, SSB, CD247, ZEB2, TIGIT, KLRK1, ZAP70, PLAC8, LGALS1, RAP1B, KLRC4, ANXA5, STMN1, CIB1, ANXA2, TOX, DNAJB1, MAT2B, CD27, PRKCH, CNN2, C1orf162, XAF1, OSTF1, ARHGAP9, RAB1B, CLIC3, ABI3, CSK, MZT2A, GNLY, RORA, IL7R, HLA-DPA1, GNG2, CARD16, FCMR, DNAJB6, ARHGAP25, SASH3, HLA-DRB5, FYN, SH2D2A, APMAP, CTSW, PPP1R12A, CD2, PTPN22, AHNAK, DUSP2, HLA-DQB1, S1PR5, MED15, EMB, GZMK, HOPX, SPOCK2, CMC1, TAX1BP1, TMEM14B, TTC38, CXCR3, ARPC2, IKZF1, CD3G, NFKBIA, ARHGAP15, IQGAP1, ITM2A, FLT3LG, VAMP5, ODC1, STK38, XBP1, RNPEPL1, S1PR1, CX3CR1, TUBB, RAC1, MAPRE2, ADGRG1, SLC75A1, TPST2, FGFBP2, FCGR3A, TUBA1A, PRDX5, SYTL2, SMS, GZMB, PPDPF, HLA-DPB1, INPP4B, RAB37, PRF1, PRSS23
Column: 41514_2024_185_MOESM10_ESM.xlsx-CD8_Tem-name

Genes (54): SERPINB6, FLNA, RPS10, AHNAK, STMN1, CD47, CBX3, TRAT1, ANXA1, S100A11, S100B, SLC2A3, SOCS3, KLRC4, RBFOX2, SYNE2, LRRN3, RPL21, MGST3, NBPF15, JUNB, APBA2, IFITM2, SCML4, DCXR, PTGER2, TC2N, CTSA, IER2, MARCKSL1, MT-ND1, S100A9, TOB1, ITM2C, AK5, ARPC5, CAST, HLA-C, RIC3, S100A4, ID2, XBP1, ERAP2, BTN3A2, PYCR2, RSRC2, CITED2, KLF6, SCGB3A1, NRCAM, GSTP1, TUBA4A, PASK, DNAJA1
Column: 41514_2024_185_MOESM10_ESM.xlsx-CD8_Tn-name

Genes (18): HLA-DQB1, RPL21, HLA-DRB5, UBC, RPL37A, RBFOX2, RPS2, RPS26, HLA-DQA2, RPL37, MT-ND3, RPL38, RPL36A, LAPTM5, RPS27, RPS29, IFITM3, FCGR2B
Column: 41514_2024_185_MOESM10_ESM.xlsx-DC-name

Genes (23): LTB, MT-ND5, DUSP2, HLA-C, SRSF7, CTSW, CD2, IFITM2, ZFP36, HLA-B, RPS26, ZBTB16, CMC1, HLA-DRB1, RPL21, TSC22D3, GZMM, DUSP1, JUN, JUNB, CXCR4, FOS, NSG1
Column: 41514_2024_185_MOESM10_ESM.xlsx-MAIT-name

Genes (209): PLAC8, MXD3, VCAN, JDP2, S100A8, NFKBID, GPAT3, CLEC4E, VIM, MAD1L1, F5, GRINA, EREG, XYLT1, TEX14, SLC12A7, MTHFS, CXCR4, PDCD5, SELL, STXBP2, PLSCR1, RHBDD2, VPS9D1, CRISPLD2, FPR2, NPL, SLC20A1, AGFG1, GSN, PGD, CD82, FBN2, ADK, SMIM10L1, IER3, GLTP, RBM47, HDAC9, LILRB1, RNASE2, ZBTB16, GAPDH, LTA4H, CTSA, CLEC4D, AP5B1, PARP8, CTSD, ZBTB10, IRF8, THBS1, PGAM1, LIMK2, NAAA, LIN7A, EBPL, IFITM3, ZFP36L2, CEP85L, SLC39A10, SLC36A4, MYLIP, BTN3A2, FOLR3, HLA-DPA1, EIF4E3, CROCC, CEACAM4, GM2A, ARL4C, AQP9, EGR1, QPCT, TMEM176B, TUBB6, LITAF, LDLR, SUSD1, SRSF7, NQO2, RTN1, SH2B3, LGALS2, SLC24A4, LGALS9, SYNE1, GNG10, LPAR1, ADAM8, MT1F, MCEMP1, GNG2, CDKN2D, PRKCE, BSCL2, ALOX5AP, ARSA, APOBEC3A, RRP7A, CCR1, CCR2, TREM1, ZNF703, TUBA1A, MAP3K7CL, PLEKHG2, S100A12, SERPINB1, CCDC186, PTK2, IRF1, ZNG1A, MARCO, INSIG1, SWAP70, CRIP1, ARL17B, CTNNA1, CARHSP1, PADI4, PLBD1, NCEH1, NBPF19, ARID5B, LMNA, PDE4D, WIPI1, VAMP5, CD83, ARL17A, GNB4, FKBP5, NRG1, HLA-DRB5, IL1B, HIPK2, LBR, SOCS3, BMAL1, RBFOX2, LILRA6, LILRA5, SLC16A7, NR4A1, IFITM2, HSPA1A, MAFB, JAK3, NUFIP2, KYNU, ALDH1A1, GADD45B, MT2A, ARPC1A, RPS26, AGAP3, P2RX1, LTB4R, ANG, PPM1M, FCGR1A, CCL4, CDS2, KLHL2, ALDH2, NR1D2, IER5, SREBF2, USP36, ATF3, DYNLL1, PER1, CES1, SERPINA1, RNF141, HLA-DQB1, FBP1, PID1, GYG1, CR1, CD300E, TTC39C, LILRB2, S100A10, ANXA5, HLX, CYP1B1, PLCB1, ABCC3, BCL6, GCC2, KANSL1, RASSF1, MAT2A, VNN2, TMEM176A, CD14, GCA, DYSF, DUSP2, ATP2B4, CCL3, PHACTR1, CYRIA, SLC16A6, CDC42EP3, LMO2, ANPEP
Column: 41514_2024_185_MOESM10_ESM.xlsx-Mono_classical-name

Genes (179): FBP1, CD83, MTMR11, CD33, PELI1, PPM1M, KNDC1, CFP, GAB2, FCN1, SLC20A1, BTN3A2, HLA-DQB1, CEACAM4, MT-ND5, CD86, PLBD1, ZFP36, NKG7, SDCCAG8, VAMP5, HES4, TJP2, CFD, TMEM176A, GIMAP7, SCPEP1, NAAA, GSDMD, CX3CR1, TNF, FRAT2, RPS26, NAMPT, ETS2, TAGLN2, P4HB, TIMP1, BTG2, TGFBI, MALT1, TUBA1A, RBFOX2, IFI6, SERTAD1, PGAM1, TYMP, HLA-DPB1, JUND, PSTPIP1, UBE2S, S100A8, KDM6B, VKORC1, TKT, ZNF593, PLCB2, FOSB, TACC1, S100A10, ZNF385A, CROCC, PCK2, ARL4C, TPPP3, RPL21, MYO9B, CHST11, DNPH1, JAML, IER2, PHF19, PTEN, CKLF, RAPGEF1, RPA2, FAM89B, BLVRB, RAB32, CXCR4, SLC16A3, HOOK2, MS4A6A, SIRPB1, XYLT1, CTSD, IFI27L2, MRPS35, PPP2R5C, FOXO3, RGS2, LILRA6, TWF2, IRS2, NR4A1, BATF3, SULT1A1, RNF141, P2RY13, IL2RG, MGST3, IER5, GADD45B, TUBB4B, ADISSP, VAMP8, ELF2, RRP7A, GLTP, HLA-DPA1, FYN, TUFM, TMTC1, PPP1R15A, FCGR2A, FGL2, LGALS3, GTF2A2, SERPINA1, LGALS9, NR4A2, PLP2, LAP3, CYBB, LILRA5, PARL, VDR, TNFAIP3, P2RY8, CRIP1, TTC39C, MT-ND6, FCGRT, TEX14, CYRIA, SHISA5, VCL, HLA-DRA, ACSL1, LSM6, JUN, VIM, LITAF, LYZ, NFKBIA, ICAM4, ABCC3, CEBPD, MT-CYB, NEBL, LTA4H, PLAUR, BRD2, FUCA2, IL3RA, SPINT2, DNAJB6, FOS, GTF2H5, FPR1, TNNI2, DUSP2, EIF5A, LILRB1, RHOB, ARIH1, CD55, IQGAP2, PAPSS2, LILRA2, ADK, CNN2, CKB, ARSA, P2RX1, ZDHHC1, MS4A4A, GNG2, EMILIN2
Column: 41514_2024_185_MOESM10_ESM.xlsx-Mono_non-classical-name

Genes (17): AOAH, EIF4A2, LITAF, HLA-C, KLRB1, HOPX, IL7R, JUN, GZMA, GAPDH, CCL5, S100A4, ARPC5L, HLA-DQB1, RPL21, GZMB, SRSF5
Column: 41514_2024_185_MOESM10_ESM.xlsx-NK_CD56-high-name

Genes (75): S1PR1, DOK2, MT1X, RNF130, SAMHD1, S100A8, H1-10, KIR3DL1, MTSS1, CD3E, CD48, MAD1L1, FKBP5, CCL5, ITGB7, DTNBP1, GCHFR, SPON2, HLA-B, TIGIT, RBFOX2, CD47, SYNGR1, SYTL2, LGALS9C, ALOX5AP, S100A9, COMMD4, XCL2, GIMAP1, CCL3, AK5, DUSP2, RSRC2, PIK3IP1, RPL21, HLA-DQB1, IFITM3, GCC2, PTGDS, CHST2, GSAP, KIR2DL1, AOAH, TNFRSF18, PNPLA2, IVNS1ABP, FCGR3A, PCSK5, RPS26, CDK11A, GIMAP5, EIF5A, MYOM2, STING1, TIMP1, RMDN3, DNAJA1, TMEM123, KLRG1, LY6E, ITM2A, LAIR2, CMC1, BTN3A2, CD8A, CD160, HLA-C, KLHDC4, HLA-DRB1, PRR5, SH2D2A, MRPL10, KIR2DL3, CYTIP
Column: 41514_2024_185_MOESM10_ESM.xlsx-NK_CD56-low-name

Genes (52): NSG1, RPL28, CD3G, EEF1B2, RPL36A, GAPDH, LDHB, ARPC5L, RPLP0, GSTP1, RPL9, DOK2, APOO, GZMB, IFITM2, CXCR4, CD3D, CCL5, LSP1, CD48, RPL12, CD3E, SRGN, IL7R, LTB, NOSIP, RPS12, CD27, GZMA, LGALS1, WIPF1, GNLY, YWHAZ, CD63, CD247, RPL32, FCER1G, TYROBP, RPL13, C12orf57, ZEB2, SH2D1B, SELL, RPL7, ITM2B, RPS13, HLA-DRB1, RPL10A, TSC22D3, EEF1G, AOAH, BIN2
Column: 41514_2024_185_MOESM10_ESM.xlsx-NKT-name

Genes (53): SPON2, KLRC1, CD7, CD247, NSG1, TC2N, KLRC4, GZMB, AOAH, ERAP2, RPS2, CST7, HLA-DQB1, FCGR3A, PRDM1, FGFBP2, STAT1, ARPC5L, RPL41, CD74, NINJ1, CAMK4, FAM107B, CMC1, EIF5A, GZMH, HLA-B, SUB1, ARID5B, TUBA1B, NFKBIA, HLA-G, ANXA11, RPS26, GNLY, CD8B, PLAC8, MZT2A, SELL, CX3CR1, RPL21, APOBEC3G, ANK2, IL7R, MBP, MYOM2, RAB1B, MT-CO3, DDIT4, TNFAIP3, LTB, HLA-DRB1, PRF1
Column: 41514_2024_185_MOESM10_ESM.xlsx-Tgd-name

Genes (413): ARL4C, PFN1, AIMP1, FAS, NDUFA6, RPS13, SUN2, PTPRCAP, ACTR1B, SUPT4H1, UQCR11, SYNGR2, ZNF331, STK10, CCDC167, SH3BP5, CHMP2A, RGS1, HCLS1, KLF6, RALY, FUT7, ABLIM1, S100A6, SH3BP1, ICAM3, ANXA11, PSMA7, ARPC4, PREX1, VOPP1, SYNE2, SNU13, SRI, CTSA, PPP4C, HNRNPLL, DUSP4, RNASEK, CYLD, SGMS1, RGS19, RPS12, PSMB2, CKLF, PRDX1, LY6E, TAP1, SEC11C, MYH9, HLA-DRB5, RAP1A, ATP6V0C, ARL6IP5, GIMAP1, HMGB2, YWHAB, CDV3, PKM, YWHAZ, UFC1, IL2RG, BTN3A2, AQP3, PGAM1, MYC, SPCS1, CAST, TNFRSF14, OPTN, APOO, PSMB10, IL32, RNF10, LCP1, TMBIM6, PPP3CC, NDUFA3, TRAPPC1, S100A4, DSTN, BAX, TBCB, IQGAP2, UCP2, SRGN, GATA3, RNF149, GAPDH, TNFRSF1B, LAT, KXD1, EVI2B, RPS9, S100A10, COTL1, BSG, COX6A1, IDS, YWHAH, GMFG, IRF1, OGDH, PGK1, PLP2, HLA-A, VAMP8, PYCARD, ACTN4, PIM2, UBE2J1, PRR13, SLC25A5, STX8, COX8A, TTC39C, UBC, MGST3, PIN1, KRTCAP2, GBP5, LIME1, CAPZA1, ARPC3, CTLA4, UBL5, RABAC1, CORO1A, PSMB8, CHST11, LGALS1, EID1, FLNA, NDUFA13, CRIP1, FMNL1, CDC42SE2, PSMD8, SCAND1, MPRIP, PARK7, CALR, CXCR3, BIN1, BLOC1S1, SH3BGRL3, RNF187, ALOX5AP, GTF3C6, SATB1, THOC3, EMP3, MTDH, ACTB, DRAP1, CTSC, CCR6, PIK3R5, B2M, BACH2, SKP1, CD58, PIK3IP1, COX5A, STAM, SQSTM1, MBP, NHERF1, SCAMP2, ZNHIT1, OS9, GNAI2, ARF5, TAGLN2, NICOL1, OTUB1, GPS2, IQGAP1, ANXA7, CCR4, TXN, GALM, NDUFB10, MYL12B, ANXA6, ITGB1, COPE, PDIA3, CAPN2, SNRPG, SELPLG, PSME1, RNF213, COX14, LEF1, EMB, C12orf75, BCL2, NDUFB1, PSMA6, PPP1R18, ACTR3, ISCU, TAX1BP1, CARD16, PSMB9, DDX24, PNN, LCK, ARHGDIA, TGFBR2, WDR83OS, TPM3, ACAP1, LGALS9, RILPL2, EPS15, HLA-DRB1, GUK1, SNRPB, TXK, RPS27L, ODC1, SAT1, SEC11A, CCR7, TGFB1, RASGRP1, MT2A, TM9SF2, PSMB3, ATXN1, ARHGDIB, PPP1CA, ARPC2, CAPZB, HAGH, APOBEC3G, IFI27L2, OCIAD2, IL10RA, PPP1R16B, GIMAP5, ST13, ANXA5, ACTG1, AKAP13, GPR183, RABGAP1L, TEX264, ICOS, LDHA, POLD4, GLRX, UQCR10, ARPC5L, PTPN7, MAP1LC3B, ATRX, PDE4B, CST7, PLEC, REEP5, BRK1, FBL, SAP18, HLA-DQB1, RARA, HNRNPA3, DAZAP2, RAC2, ANXA2, DBI, CD82, CLTB, NDUFA12, FAM50A, EZR, TMEM219, RRP7A, UBE2D2, FXYD5, S100A11, TSPO, POLR2J, GLIPR2, TMEM258, VIM, OXNAD1, PBXIP1, ARL6IP1, ZYX, HLA-DPA1, MT-ND4, HLA-B, ACTR2, KCNAB2, CYBA, TBCA, SPN, ARPC1B, TSHZ2, MAPK1IP1L, EIF5A, HERPUD1, MVP, CLIC1, BBLN, CENPC, LGALS3, CD52, GNB2, RALGDS, CASP1, AHNAK, CD7, CALM1, SMCHD1, PSMD4, CITED2, ATM, SLC9A9, WNK1, CMTM3, RNF167, LSP1, TNIP1, FLT3LG, VCP, RAB5C, CD53, TCF7, PSMB6, TPM4, MYO1G, OSTF1, ITGB2, ALDOA, YWHAQ, CLDND1, CNN2, CAPN1, CFL1, HLA-DRA, CFLAR, SUMO1, TMEM59, NFATC1, PMAIP1, GNG5, PLAC8, SUB1, PI16, GPRIN3, GABARAP, TADA3, SNRPC, CD74, SUMO2, ARID5B, CCM2, DYNLL1, RHOA, ATP6V0B, HLA-DQA1, MDH2, CDC25B, STXBP2, RPL32, TPI1, NCF4, HLA-DPB1, H2AZ2, TTN, HMGB1, XBP1, CCDC107, DOK2, MYO1F, RPS5, IFITM2, RTKN2, RHOG, CCND3, STAT1, RPS6, VAMP5, CDKN2D, CD99, EEF1B2, BUB3, RNF138, ENO1, WDR1, LMNA, SAMSN1, TNFRSF4, CD2, ERH, SIT1, RNF214, GSTK1, ECH1, CTSS, LDLRAP1, CASP4, MYL6, CORO1B, HCST, PSME2, LRRFIP1, SESN1, IL7R
Column: 41514_2024_185_MOESM10_ESM.xlsx-Treg-name

Genes (21): PLXNA4, SEC61G, HLA-B, FTL, CXCR3, PPP1R14B, TMEM8B, HLA-DRB5, SEMA5A, RPL21, CLIC3, HLA-DQB1, RPS26, DNAJA1, DNASE1L3, ARHGAP24, HLA-DRB1, TAGLN2, SH3BGRL3, S100A6, RBFOX2
Column: 41514_2024_185_MOESM10_ESM.xlsx-pDC-name

Genes (15): DYM, DBI, SUMO2, ARPC3, SUCLG1, RPL39, EXT2, DESI2, FKBP3, MRPL2, INTS12, RPL36, GLO1, TMBIM6, HIGD1A
Column: 41514_2024_185_MOESM11_ESM.xlsx-CD4_CTL-name

Genes (193): ARPC5L, GZMB, FGFBP2, S100A6, OSTF1, ERBB2, APMAP, LCP1, CFLAR, ASL, CTSC, PTPRE, FKBP2, PTMS, S100A4, GNG2, TMX4, MTSS1, MRPL13, TGFBR3, PYHIN1, PIK3AP1, ITGAL, NUDT9, SPON2, TXN, GALC, MYO1F, ADGRG1, UBE2A, CFL1, APOBEC3G, GZMA, PDIA3, PPIB, LRP10, ARHGAP18, CX3CR1, RALGDS, MYL12A, SRGN, CDKN2A, TOX, CMC1, OSBPL2, PPP2R2B, PRF1, PPP2R5C, EFHD2, SEC11C, PPP1CA, MYO6, PPP1R18, HIVEP3, RPS13, STOM, SYNE2, HLA-DRB1, CEP78, CTBP2, HOPX, SETBP1, CLIC1, SLU7, FLNA, ZCCHC17, SPN, REEP5, UBE4B, SYT11, B3GAT1, GLIPR1, SH3KBP1, RHOC, TBX21, B4GALT5, TYROBP, CCL5, ANXA4, EXOSC10, KLRD1, CST7, SH2D1B, ANXA2, FCGR3A, S1PR5, EPHA4, ZFAND6, PLCG2, RAB27A, RPL32, EIF3E, CALR, DBI, JAZF1, PRDM1, CD63, ATP2B4, CHST12, F2R, PLEK, CMKLR1, GNLY, KTN1, LAIR2, DNAJC1, STARD3NL, SH3GLB1, SAMD3, ITGB2, RGS9, MBP, LILRB1, FCRL6, NMUR1, RHOA, DESI2, TMBIM6, DHRS7, ACAA2, SERPINB1, HLA-DPA1, HLA-DPB1, CD300A, ANXA1, CCPG1, LGALS1, GSAP, KLRF1, GNPTAB, GFOD1, GZMH, PTPN22, DOK2, CYRIB, GTF3C1, ENPP4, PDGFRB, SYTL2, SP140, FGR, VOPP1, EIF2AK1, MTMR2, ANKRD36B, CYBA, OPTN, KDELR2, DTHD1, B2M, SPTSSA, TTC38, TSPAN2, SLAMF7, RHOBTB3, USP28, AHNAK, PIF1, TIGIT, SYNE1, MYL6, ZEB2, GSTP1, GAB3, RFTN1, S100A11, CD99, PRR5L, PSME3, APOBEC3C, EMP3, PLEKHG3, C12orf75, PLEKHO2, PSMB9, CD247, NDUFA6, GLUL, LAG3, CCL4, CD53, MPST, UBE2G1, NCOA1, MYL12B, C1orf21, SRSF12, ARPC2, NKG7, ACTN4, EOMES, ITGB1, NCR1
Column: 41514_2024_185_MOESM11_ESM.xlsx-CD8_Tn-name

Genes (28): UBASH3A, NELL2, BLNK, RPS28, IL7R, LEF1, KIR2DL4, SPINK2, EFCC1, EIF3E, RPL32, RPL39, SERPINB1, RPS13, CD5, BEND5, SUSD3, RPL13, TMEM14B, BEX2, CA6, RPL14, ARPC2, EPAS1, RPS8, DBI, RPL5, SPINT2
Column: 41514_2024_185_MOESM11_ESM.xlsx-NKT-name

Genes (14): HDLBP, ZNF146, MTDH, SSR1, PSMC4, ARHGEF2, PDCL3, RAB2A, HNRNPK, COIL, RUBCN, CMSS1, COQ9, SAFB
Column: 41514_2024_185_MOESM11_ESM.xlsx-pDC-name

Genes (8): RBBP6, ACAD8, COA5, TMEM205, C12orf76, PSMD4, RPA3, CLPP
Column: 41514_2024_185_MOESM12_ESM.xlsx-B_atypical-name

Genes (21): SERP1, NR3C1, HARBI1, RAP1B, PISD, NFATC3, CAPNS1, CFAP36, EMC7, EIF3H, FAM131A, MT-CO1, RPS24, TANC2, RPL41, EMSY, PMPCB, CDC42, RPS25, RPL22, RPL35
Column: 41514_2024_185_MOESM12_ESM.xlsx-CD4_CTL-name

Genes (118): HVCN1, ZNF711, FOS, TIMP2, CALCRL, RAD51, KANK1, CARD6, NRCAM, USP10, CACNA1I, CLEC11A, SGK3, RGMB, RASSF8, CBFA2T3, CADM1, DPYSL2, MPPED2, LMO4, PTPRK, LRP12, APOLD1, LAMC3, PCDHGA10, TMEM45B, MEOX1, IL2RA, NAP1L3, DRC8, NREP, KLF6, TOX, RNF217, LRRC2, DACH1, ASB9, CCRL2, ABCB1, ARID5B, KIF21A, ENO2, ZNF274, BMPR1A, SGSH, IKZF2, SLC44A5, ZNF215, NCAPG2, AFF3, PAK1, ANGPT1, ALK, MEX3B, VANGL1, FAM13A, SPRY1, CACHD1, POU6F1, TBC1D8B, BCL2L14, ST6GALNAC4, FLT1, REEP5, NEDD4, GREM2, EDA, ARMCX1, DPPA4, ANKRD18A, KRT2, PPP1R15A, SERPINE2, TOX2, BCL11A, PLCB3, PLEKHA5, BCL7A, PARD3, FOSB, TTC24, RHBDL1, SCRN1, NUPR2, CASP1, LPCAT4, PTK7, ABO, AFF2, HAGH, SLC35F2, CENPM, PCSK1N, ANKRD50, LONRF3, SOCS3, SORCS3, ZNF208, CRTAM, AP3M2, GNAI1, FLNB, DHRS7, MYT1L, FSBP, HPGD, SOX4, ABHD15, PLCB1, ASIC1, VMP1, ZNF618, CDKN2C, TP53I13, ZC3H12D, IFTAP, CR2, RPRM
Column: 41514_2024_185_MOESM12_ESM.xlsx-CD4_Tn-name

Genes (10): HOXB7, GSDMA, ARHGAP9, TNF, DYRK4, C1R, FYRD1, FOS, NAP1L2, RBM44
Column: 41514_2024_185_MOESM12_ESM.xlsx-CD8_Tem-name

Genes (295): PCDHGA6, TYROBP, POLN, GNGT2, PLEK, KALRN, STOM, SLAMF6, CCDC82, IAH1, ADAMTS1, GLTP, AHNAK, CITED2, CMC1, ADGRG1, MACF1, ABHD15, PRDM1, TGFBR3, CDK2AP2, AFF2, CCDC89, YWHAH, RABL6, TLN1, ANKRD36B, SAV1, GLIPR1, CLEC2B, ZBP1, ANKRD12, CREM, ENO2, PHF21A, C1orf21, RHOC, TBX21, CACNA1I, DHRS7, P4HB, ARPC5L, SCMH1, ANXA1, PPP2R5C, SH3KBP1, SURF4, UNG, H3-3B, FLNB, ATXN1, ARL4C, ASCL2, PRF1, GNLY, HMGXB4, FBLN2, KTI12, SESN2, ACTN4, SOX4, TMEM107, EOGT, MCOLN2, FLNA, IFTAP, APOBEC3C, NFATC3, KLHL32, KLRD1, FCGR3A, PPP1R9B, SLCO4C1, CD69, LMBRD1, CD81, RPL26, PRR5L, DGKZ, FOSB, APMAP, CHTOP, S1PR5, TERF1, SRGN, APOLD1, DNAJB1, TMEM170A, PDIA6, IRF3, IDS, LYAR, TCEAL8, TMED4, PTGDR, CD99, CBX2, CIAO1, DNAJB14, FUCA2, PTPN18, PLOD1, UPF3A, RASGEF1A, RAB27B, TRAF1, GFI1, ARHGAP18, IL10RA, REEP5, SF1, SMIM7, ZBTB7A, IL2RB, CASP1, MBP, CAST, KCNAB2, PPP2R2B, HSP90AA1, TMEM181, ADAM8, FOXD1, TIGIT, JAZF1, CXCR1, KIF19, DPP9, GPR174, CCDC107, ELF2, NBEAL2, SQSTM1, G6PD, THAP1, KLF6, P4HTM, HGS, S100A4, CST7, MAF, CD160, RBBP6, TBCB, PCDHGB6, PANK2, CEP78, SRRT, RASSF1, HOPX, CLIC1, JUNB, CREBZF, TTC38, MYO1F, CYBA, EOMES, RAB22A, SYNE2, CCDC88C, CX3CR1, GIT1, ZBTB38, GPR65, GYG1, TP53I13, GZMH, CFLAR, CLIP1, METRNL, BAZ2A, DDX5, RANBP17, LAG3, CD58, CDC50B, LGR6, NKG7, CCNF, RAB27A, SLCO3A1, GALNT3, PPP3CC, MAFF, SP140, UEVLD, APOBEC3G, CNNM3, ABHD17A, FIP1L1, SLC4A4, ANXA2, GZMA, ATP2B4, PDIA3, PPP1R15A, PTPRA, DERL2, IER2, SGK3, NKTR, SYNE1, ADGRE5, CAPN2, CD63, ST8SIA6, SLAMF7, TNFRSF1B, F2R, NSA2, RNF19A, CBFA2T3, CDKN2A, UTRN, KLHL42, ATF6, MYO6, UBA7, SLC3A2, PLEKHG3, OFD1, CYRIB, RGS9, ARF6, CCL4, NREP, GAB3, ZEB2, EFHD2, PYHIN1, RNPEPL1, CCL5, ZNF316, SRSF2, MYBL1, DUSP1, IQGAP2, ARHGAP9, ITGAL, CDKN2D, LPCAT1, SYTL3, TTC16, DOK2, TBPL1, ARFGAP3, HSPA5, NFATC2, LLGL2, SGCD, DUSP2, ARL4A, PRKAG2, XCL2, DNAJC1, PRPF38B, TMX4, FOS, MXRA7, ANXA4, RPS24, OPTN, KIF21A, ITGB1, MLLT6, AGAP3, DCTD, SEC24C, GK5, KLRF1, RAB38, YPEL5, POLR2B, CLDND1, CNPPD1, CTSC, RAP1GAP2, KLRG1, RAB9A, NUAK1, ARMCX3, EMC7, MAGI2, INPP5D, JUND, MCTP2, CENPM, PCDHGA10, GMEB1, IQGAP1, CRTAP, TGFB1, PRL, SRSF7, GZMB
Column: 41514_2024_185_MOESM12_ESM.xlsx-CD8_Tn-name

Genes (43): RAVER2, HCAR3, DNAJB9, ADISSP, NAMPT, CASQ1, ARHGAP20, NEBL, HAGHL, ICAM4, ATP1A4, BLM, CLC, ZSWIM4, PLK3, ATIC, ANKRD28, GTSF1, LBH, C1R, OCIAD2, KLF2, RHOB, CD83, IER2, EGR2, ZFP36, CITED2, SOCS3, NFATC2, NFKBIZ, EGR3, NTSR1, CCL8, LCK, LY9, OTUD1, DUSP1, SYNC, CERS4, ELANE, BTG2, NR4A1
Column: 41514_2024_185_MOESM12_ESM.xlsx-Mono_classical-name

Genes (9): RAVER2, PTGES, NT5DC4, SLC35E3, BIRC7, ZFP36, CLK1, CITED2, TCF3
Column: 41514_2024_185_MOESM12_ESM.xlsx-Mono_non-classical-name

Genes (550): AGPAT4, CEP350, PANK2, RPS16, SLC30A4, LTB, RPLP1, TMED5, MPHOSPH9, ERCC3, RPL22, TPST2, ZCCHC8, WDTC1, RAB27A, CSNK1D, SH2D1B, ETFA, RTN4, SERPINI1, SMARCC2, TRABD2A, SPECC1, ATXN2, OCIAD2, CSGALNACT2, RPL9, MADD, KLF2, RASAL3, RPL11, GK5, BLTP1, RIOK3, CPEB4, ELAVL1, SLBP, RPL14, SUGT1, ST13, ARID5B, TGFB1, RPS12, DNAJB9, MBP, SERINC3, ANKRA2, SLC30A9, RPL37, NAA40, MAP2K3, CENPC, OXNAD1, CHKB, NR3C1, IQGAP1, SPRYD3, RPL37A, RPL38, BUD31, ZNF195, CCNDBP1, VEZT, SYNE1, PPME1, RNF166, RNF214, ARL6IP6, DDX5, ARRDC2, PDIA3, EIF3E, MIDN, GAK, RPL26, PTPN22, PPFIA1, IDH3B, HELZ, MRGBP, BIN1, DNM1L, BTG2, ATXN1, RNPS1, RPL34, IL10RA, GOLGA4, GUK1, FBXO21, ATL3, GPI, RALGPS2, RPLP0, RNPEPL1, PDZD8, FYTTD1, FAM217B, RSRP1, COQ10B, TOMM7, ESYT2, TRIP4, UBC, PSMG4, LAMP2, ACTN1, TRAPPC2, PSPC1, IL2RG, RNF19A, ZNF10, VPS37B, FAU, INAFM1, MT-ND5, GPR82, TMEM185A, TAOK3, RFTN1, SRGN, CIDEB, PYROXD2, EFNB2, ELF1, CAPNS1, SIKE1, RSL24D1, PTPN18, LAS1L, LCP1, TMEM165, SRSF11, SMC2, HSPA5, CD53, SMG1, RPS27A, IKZF2, RAB6B, MTHFR, RHEBL1, TAF3, MRPL10, RPL24, DMTF1, HNRNPA3, PHLDA1, RPL23, MYDGF, PAXBP1, PTPRA, PADI4, PAPOLG, PDIA6, CTCF, SUGP2, EMC3, SH3KBP1, SRPK2, RBM39, BCLAF1, NME6, ARHGAP9, GLTP, GFPT1, CRLS1, DYNC1LI1, BFAR, TGFBR3, PATL1, SORD, PRPS1, ALG5, ATP10D, ZNF283, CDC7, STAT3, ERLEC1, REEP5, EEF1B2, GINS4, LITAF, PLAG1, ZMYM1, NRCAM, PARN, CD99, SPNS3, PTPN4, GATM, YWHAQ, CREBRF, DDA1, ANXA4, TADA1, RPL35A, PPP2R5C, TAF4B, RPL36, PPIE, WASF2, CD164, NAPG, REXO1, PLEKHA1, CPD, LYST, RBBP7, NCALD, CYBA, USP47, ANKRD11, DIAPH1, MOB2, FLT3LG, NACA, FLCN, MSN, ELAC1, INO80, UQCRB, GTF3C3, CAST, MBTD1, SMS, CTNNBIP1, CALM1, ITGA4, MOB1A, RPL27A, RPS5, RPS25, CITED4, DDX23, EEF1A1, RECQL, YKT6, RPL18A, LASP1, TBPL1, CBLB, BEX2, RPS27, PKD1, FDPS, RTN3, TFCP2, ZNF44, MZT2B, NARF, SLFN12, ANKRD36C, RNF168, LYNX1, RPS3A, H3-3B, ATG2A, EXOG, CLPB, SARAF, SLC25A24, ADD2, RPS8, TTI1, TTC33, PABPC4, CEP104, PDCD6IP, ZNF394, FAM219B, EIF5, HLA-C, ARHGEF12, ARPC5L, KLHL34, ARPC2, RCAN3, PHF12, MTRF1, STAU2, MIEN1, SFRP5, APMAP, HMGXB4, EIF5AL1, CDC42, CD27, RPL8, PCSK7, DHRS7, RBM33, CENPN, TMX4, TFDP2, RPS13, ZNF207, RPS6, DDX39B, SCP2, DPH7, MBD4, PIK3IP1, COX7C, BZW1, SERINC1, CDK2AP2, HNRNPA2B1, RPL39, LPAR5, TAX1BP1, PLEKHA2, HSD17B4, APLP2, BUB3, C1orf216, LEPROTL1, RPL5, PXK, RGS10, ATP6V1H, RPS18, LDHB, RUNX3, IKZF5, MED6, HSP90B1, STX5, CRTC2, MLLT10, NPM1, ATMIN, CNOT4, NUB1, NSA2, NEIL1, RPL7, DCAF11, NOSIP, BRD10, EFHD2, SNRNP25, LDHA, DGKZ, CD248, DNTTIP2, TMOD3, FCHO2, ALKBH7, KATNBL1, CYB561, PFN1, FYN, SYTL2, RPS15, RPL31, PRKAR1A, KLF3, CLEC2B, UIMC1, SIRT7, SIRT2, RPL30, RNF115, CFDP1, GLG1, DNM2, RPL4, IFT20, DGKD, RPL32, PRDM2, MPG, RPS28, SAMSN1, ERN1, ALG13, YPEL5, DPP9, PAFAH1B1, RGS17, TTC17, DYNC1H1, SEC62, ZNF655, SIK1, RPL28, ZNF619, IDS, GSPT1, N4BP2L2, CYRIB, DENND6A, ARAP2, RPS29, UBR2, PRKCH, CRELD2, PTPRC, LRPAP1, GALNT10, MTF2, CHCHD10, SERP1, CALCOCO1, NCR3, FLII, NDUFAF5, RPS10, PPP2R5A, WIPF1, NEMF, TPT1, ZFYVE16, RPS9, WDR26, CREBZF, MRPL9, GPR65, CEP78, LPIN1, ACTN4, CCNT1, MYL6, LRRC43, TPM3, TNPO3, MAP4, SLC4A7, PHLPP2, MACF1, MED27, RPL41, B2M, RPS21, KLF6, MFSD11, TMUB2, TC2N, DRC12, GPS2, BTG3, SIK3, PCMT1, NXF1, HTRA2, KCMF1, PPP6R1, GPATCH8, ECI1, NSMCE3, CGRRF1, SQSTM1, RPL18, FOS, RPL10A, MPPE1, CA13, CD63, LRRC24, UTRN, TRAPPC10, FLNA, ZC3H18, PKN1, LAMP1, CANX, NPC1, CCDC12, MAP1LC3B, AKNA, PPP1R12A, RMDN3, RPS15A, HYOU1, RSF1, RPL29, BCL2, BCL2L11, ARL15, RPN1, MRPL32, RNF125, CASP8AP2, ANAPC5, RPS24, SERPINB1, RASSF5, RAPGEF1, INPP5D, ITPR3, FNIP1, MECP2, SF3B2, RPS23, PIP4K2A, TNFRSF1B, OAT, FOXJ3, FMNL1, WRN, PNKP, MT-CO1, STAT4, FAM162A, BROX, KDM2B, EMB, TOPBP1, PARP8, ATG5, RPL13, DNAJB14, EXOC6, SLA2, ZBTB43, COPA, FAR1, RPS11, RPL21, KIR2DL4, ZNF276, H2BC13, TLN1, ARID3B, KIAA0825, RPL12, RPS14, GNAI3, GPBP1L1, NFKBIB, GOLGA7, DOCK2, ECT2, RRBP1, RPL19, MTCH2, GXYLT1, RPLP2, CREM, CNOT6L, ABHD17A, CACNB1, CHEK1, GALC, RWDD4, WAC, KIAA2013, SPRING1, ACSS1
Column: 41514_2024_185_MOESM12_ESM.xlsx-NKT-name

Genes (35): ZNF628, STAM, CRTAP, CTCF, JUND, CACHD1, TPI1, TMUB2, TSPAN17, MXD4, PRKAR2A, GTF2F2, CTSA, MAN1A2, CCNDBP1, NAA10, SRSF7, CPNE2, EIF4A1, JUNB, REEP5, PLS3, ADRM1, DDA1, NAA30, PGK1, BAX, ANAPC10, ALKBH3, RPS24, PFN2, DAP3, TUBA1C, PIP5K1B, OGDH
Column: 41514_2024_185_MOESM12_ESM.xlsx-Treg-name

Genes (8): RPS3, C19orf53, WDR83OS, CDC40, TARS3, RAB2B, LSM1, S100A10
Column: 41514_2024_185_MOESM13_ESM.xlsx-B_atypical-name

Genes (184): CYB561A3, ATG2B, AKAP9, PDE7B, BCL11A, FOXP1, USO1, NR4A1, UBE4A, GAPDH, SLC33A1, FAM217B, AP3M1, HLA-DOB, TMEM71, IBTK, KDM4B, PPP1R2, TTC14, FNBP4, TCF4, HIGD2A, SDF4, SCFD1, SF3B1, EP300, SRRM1, GPR15, HIF1A, SPCS3, HNRNPD, PUS7L, UBXN11, SHPRH, NFATC2, BICD2, NRIP1, MBNL1, BZW1, SEC22B, HLA-B, VPS4B, SFT2D2, LMNA, POU2F1, ZNF10, PIGC, YAF2, SOCS1, ARB2A, RERE, UVRAG, TMF1, BTAF1, BCL7A, NUMB, SPOPL, ATOSA, ETNK1, ZNF800, ARIH1, PTPN22, ARL2, MDM4, RFXAP, ARGLU1, FAM133B, NACA, LUC7L3, SEC63, BSDC1, LRRC40, GMCL1, PCF11, ATF5, SLC16A7, FSAF1, STAG2, RUNX1, MTM1, DHX36, PIK3C3, MTMR10, TSPAN13, ATP6V0A1, NR2C2, PTPRS, RPL6, KDM5A, MSI2, ZRANB2, RNPC3, EPC1, BRD10, RAN, LILRB4, EFCAB14, RBM17, CELF2, RPL14, PIK3R2, ATP10D, STX17, NBPF14, USP7, RNMT, JMJD1C, UPF2, CHD2, TIA1, KDM5B, SNIP1, CPEB4, WDFY1, SMCHD1, NFAT5, WSB1, TPP1, NINJ1, RSRP1, CNOT4, CCNYL1, ITFG1, APLP2, SRCAP, DESI2, LCK, SRSF11, TMEM131, TPGS1, RPS7, AKAP13, S100A10, COMTD1, TRAF5, CALML4, MGA, PPM1K, EMC1, CD72, NAA16, KATNBL1, UBE2I, ZNF516, SPG7, PRKD3, CD200, DNAJB14, BCLAF1, JAK2, NAP1L1, REL, ADD3, GCNT2, SLC18B1, MTPN, TP53BP1, CDC40, LTN1, DAPP1, CLEC2D, RNH1, FGFR1OP2, RGPD2, RASA1, STX7, PSME4, RAB33B, FIS1, CBLB, AKAP10, RAB11FIP2, LBH, TRIM59, CCNH, SMDT1, N4BP2L2, DDX24, DPYD, IKZF1, TPI1, PPP4R3B, REV3L, USP1
Column: 41514_2024_185_MOESM13_ESM.xlsx-B_memory-name

Paper: PMC11606963 (part 22 of 27)
